Paper: PMC2235910
Source: Rummagene, which extracts columns of genes from supplementary tables. Genes are given as human symbols even where the study used another organism, and not in the table's order.

Column: 228_2007_Article_424.nxml--Abbreviation
Caption: abnormal reactions to drugs or other environmental factors. In 2008, we are facing about **1**  Valid biomarkers: Pharmacogenetic polymorphisms with a consistently proven functional impact that should be regularly considered in drug development and in drug treatmentG6PDHBCHENAT2CYP2D6CYP2C19CYP2C9TPMTDPDUGT1A1VKORC1FVOATP1B1HLA-B
Genes (12): SLCO1B1 CYP2C19 UGT1A1 CYP2D6 DPYD TPMT VKORC1 HLA-B NAT2 BCHE CYP2C9 H6PD
